Paper: PMC11350772
Source: Rummagene, which extracts columns of genes from supplementary tables. Genes are given as human symbols even where the study used another organism, and not in the table's order.

Column: animals-14-02354.nxml-Table_1-Groups
Genes (5): C6orf47, PRB3, BAG6, GC, GPANK1
